Paper: PMC5768338
Gene lists read by software from the paper's tables and supplementary files (Rummagene). Names were converted to human gene symbols, whatever the organism studied; row order is not kept.

Column: oncotarget-08-113444.nxml--Unnamed_0
Caption: To dissect the molecular mechanisms underlying regorafenib-mediated inhibition of MALT**1**  Predicted transcription factor binding sites of MALT1 by PROMO 3.0 and Ingenuity Pathway Analysis (IPA)Upstream RegulatorXBP1YY1NR3C1ESR1SP1ELK1STAT1CEBPAETS1JUNAp1STAT4CEBPB
Genes (12): CEBPA, CEBPB, ELK1, ESR1, ETS1, JUN, NR3C1, SP1, STAT1, STAT4, XBP1, YY1
